Gene lists read by software from the paper's tables and supplementary files (Rummagene). Names were converted to human gene symbols, whatever the organism studied; row order is not kept.

Genes (88): MAOB, SPRYD7, MRPL21, PDGFD, B3GNT6, IGF2BP2, PMM1, AP4B1, ITGA6, ESD, SLC4A4, NPR3, UBE2F, LEPROTL1, CFAP68, SYTL1, GHR, YME1L1, FLT1, CYB5R2, B3GNT8, RNASE4, ACADL, OSBPL1A, RDX, ECHDC3, TCEA3, BOD1, MAPT, AFG3L2, FZD1, GIPC2, NUDT14, ST13, PRKAA2, HOXA4, TTLL3, AQP11, ARSL, KCNE3, PLIN2, MAP7, PIGP, SLPI, SLC1A1, BNIP3L, ALDH1A2, EHBP1, ACBD6, CDH3, DYNC2H1, METTL9, NPM3, TCN2, KCNN4, BKGD, SLC4A1AP, MATN4, NETO2, TUSC1, HOXC10, RBMX, BCL2L12, CWF19L2, FAHD1, STK32B, GALNT4, UNG, NFU1, KCNK6, ACAA2, RAB3IP, NMT2, PTGR2, ACAT1, SAA4, TMEM38B, USP4, HSPA4L, ALDH3A2, TPM4, TLR3, ZNF292, GPANK1, GALNT10, PURA, REEP2, PHYH
Column: v1.xml-Table_1-Symbol

Paper: PMC2943630
